Paper: PMC5537608
Source: Rummagene, which extracts columns of genes from supplementary tables. Genes are given as human symbols even where the study used another organism, and not in the table's order.

Column: onc20178x4.docx-0-Primers_for_real-time_RT-PCR
Caption: Click here for additional data file
Genes (13): GATA3, LEF1, GAPDH, TGFB2, IGFBP3, PGK1, WASF3, SLC2A3, SLC2A1, ARHGDIB, CA9, ERBB3, VEGFA
